Paper: PMC8010124
Gene lists read by software from the paper's tables and supplementary files (Rummagene). Names were converted to human gene symbols, whatever the organism studied; row order is not kept.

Column: fnmol-14-556215.nxml--Targets_mRNA
Caption: have suggested that miRNAs are also involved in astrocyte dysfunction in NDDs (Figure 1, **Table 2**)  Important miRNAs and their targets that are involved in regulating astrocyte during neurodegenerative diseases (NDDs)IRAK-1, IRAK-2GLT-1SOCS1HO-1PINK1MKK4EAAT2Sox2, Sox9IRAK1, TRAF6
Genes (5): HMOX1 MAP2K4 PINK1 SLC1A2 SOCS1
